Gene lists read by software from the paper's tables and supplementary files (Rummagene). Names were converted to human gene symbols, whatever the organism studied; row order is not kept.

Genes (72): ADCY3, AGBL4, BCDIN3D, BDNF, CADM1, CADM2, CCDC171, CLIP1, DMXL2, EHBP1, ELAVL4, EPB41L4B, ERBB4, ETV5, FHIT, FOXO3, FPGT-TNNI3K, FTO, FUBP1, GBE1, GNAT2, GNPDA2, GPRC5B, GRID1, GRP, HHIP, HIF1AN, HIP1, HNF4G, HSD17B12, ILRUN, KAT8, KCNK3, KCTD15, LINGO2, LMX1B, LRP1B, MAP2K5, MC4R, MTCH2, MTIF3, NAV1, NEGR1, NLRC3, NRXN3, NT5C2, OLFM4, PGPEP1, POC5, PRKD1, PRKN, PTBP2, QPCTL, RABEP1, RALYL, RARB, RASA2, RMC1, RPTOR, SBK1, SCARB2, SEC16B, SH2B1, SLC39A8, STXBP6, TFAP2B, TLR4, TMEM18, TOMM40, TRIM66, UBE2E3, ZC3H4
Column: dyac052_supplementary_data.docx-2-Locus
Caption: proposed by Davis et al.13 Details of these variables can be found in the **Supplementary material**  Click here for additional data file

Genes (9): ADCY3, CADM1, CLIP1, HNF4G, LINGO2, LMX1B, QPCTL, RALYL, SEC16B
Column: dyac052_supplementary_data.docx-5-LOCUS
Caption: proposed by Davis et al.13 Details of these variables can be found in the **Supplementary material**  Click here for additional data file

Paper: PMC9557895
